Paper: PMC10312719 (part 5 of 5)
Gene lists read by software from the paper's tables and supplementary files (Rummagene). Names were converted to human gene symbols, whatever the organism studied; row order is not kept.

Column: media-1.xlsx-Rod-gene
Caption: (Figure 3F). CSIDE then provides differential expression results split for each individual cell type (**SI File 1**)
Genes (1694): UBE2J2 SLIRP FAAP20 GBA2 IDH3B GIPC1 RNF145 SLC1A4 MRPL23 ERLEC1 MTX2 THOC7 CBX7 RCVRN NAB1 LAMTOR2 WRNIP1 SPINK4 MTPN RPS5 MORN2 MRPL51 COPB1 COPS9 LANCL1 ZSCAN18 DNAJC10 MLLT6 NDUFA8 RIMS2 ERVK3-1 SPTBN5 PHC1 BNIP3L GRHPR MADD LENG8 WLS AP3S1 G3BP2 MSI2 RTL8C RCOR3 AGPAT1 PITRM1 TRAPPC3 BHLHE41 TRAK1 DPM3 AKAP9 ABLIM1 GDAP1 ARHGAP5 RETREG2 ATP5MC3 NDUFS7 TMEM141 FDX1 OSBPL1A TESK1 EIF2S2 CD47 PGAM1 ATP5F1E ILF3 AAK1 NDUFS2 IMMP1L UBXN6 NUDCD3 ABHD10 FH PODXL TMEM127 CCDC12 ATP5ME TOP2B PSMD4 DNM1L CNBP MEF2D UBE2Z CCPG1 CLK1 PROM1 PSMB1 LSM7 ATG13 BICDL1 ENOPH1 CAMSAP1 WDR13 PSMB2 EBNA1BP2 GTF2A2 TUBA1A GBF1 RTL8A UBXN1 ACO2 FBXO21 LAMTOR1 DNAJB2 POLR1D DNAJC4 ATP5F1B C1QBP VMA21 CAND1 HPRT1 CALCOCO2 SDHA CKAP5 CDC16 YTHDC1 UBAC1 PDZD8 ATP5PB COX7A2 CARD19 MRPL24 DDX24 NDUFB10 WASHC3 POLR2G RETREG3 UQCR11 STX8 CNST ADD1 RPS13 ZRANB2 PTGES2 FLYWCH1 UBE2QL1 CFDP1 TUSC2 HS6ST1 MYG1 VDAC3 USP47 PAFAH1B2 AKT2 OGFR ARF3 DRD4 CHMP1A PPM1A ATP5PF USP10 RAN PUM1 SNRPC SNRPA1 SRSF9 HK1 BUD31 DENND2B GLG1 ABHD12 SMARCA5 BACC1 NDUFB6 DDX42 UQCRFS1 SV2B PAIP1 GNB1 IARS1 CAMK2D TMED9 PPP2R2D IFT57 EID1 SMYD2 SMPD4 ANP32E PGRMC2 EIF4G2 ZC3H15 ADCY1 DTNBP1 RNF167 NOL7 MT-ND4L NDUFA1 DNM1 ARLN CDKN2D MAPRE3 C11orf58 SLC25A11 NDUFAF8 NCOR1 COX20 RD3 SURF1 BEX4 UGP2 FAM169A ZFTRAF1 SEM1 SLC25A5 ATP6V1H HEBP2 SMIM29 BANF1 IK BEX1 PSME3IP1 PCNA DCTN3 SUMO1 CCNG2 SIGIRR RANGRF VOPP1 HECTD4 EIF4B TMEM33 C19orf53 MRPL57 SFXN3 NELL2 MYO9B ATP6V1G1 SDHC AK6 EI24 SF3A1 C9orf78 NELFE SF3B3 DPM2 MSI1 SENP6 VEZF1 TIAL1 IST1 UQCC2 CCT7 REX1BD PEF1 THRAP3 DDX39B ZMYM2 ZNF207 SLC25A28 RBPJ PITPNM1 NDRG3 EIF2A NLGN2 ZDHHC5 PQBP1 PJA2 ECSIT SNAP25 HNRNPU TSPAN31 CSE1L INTS10 UBE2N RHO ATP6V0B SLU7 WAC C12orf76 DNAJB14 OTUB1 BPNT2 DCAF11 EXOSC6 CAMK2G RTF2 CCNL2 CLASP2 CLPP TOR1AIP2 UQCRB MAP7D1 AP3S2 TXNDC15 HADHB UQCR10 SRSF4 HNRNPA3 STX7 TAOK1 OPA1 TRIR DYNLT2B SIRPA LSM10 IPO7 CCNI ZBTB7A UBQLN1 COMMD7 NDUFB3 DARS1 MBTPS1 LRPAP1 RABEP1 PPME1 STT3B MAZ NAP1L1 CISD3 PRDX5 KAT8 PARP6 MAT2B DNAJA2 RABL6 SRRM3 TBL1XR1 CIPC STUB1 CABP5 SNRPD1 HNRNPK UNC119 PLEKHJ1 PTPRA RTBDN GPR108 PMM1 SORBS2 PHPT1 MAN2A2 POMP PCBP2 MPC1 BNIP3 PSMC2 ENY2 PCBP3 BLOC1S1 BZW2 COX17 CLUL1 KLHDC2 PSMF1 RAB6A PXN PUM2 PARK7 USO1 FUBP1 COPS8 KIFC3 TRMT112 NAPG VPS28 SELENOK INPP5F RPA3 HADHA WDR33 MRPS33 PSMC5 SEMA7A NCBP2 AKTIP PIP4P1 KXD1 SLC25A25 ABCA4 SEPHS2 ECHS1 SSU72 PPP4R3B TSC2 PHYH PDZD11 CSNK1A1 BSG TULP1 PRPF6 RAB14 ARCN1 HDGF CMPK1 ATP5F1A UBA3 ATP2C1 MRPL17 NFASC SGIP1 BUD23 INAFM1 TOM1L2 STAT3 RPS19BP1 ACAT2 CADM1 ITFG1 PPM1B PRPH2 RAX2 LIN7C MRPS15 LSM14A MZT2B MACF1 PMPCB DUT NAA38 LAMTOR3 CHMP3 DCTN6 TMBIM6 EIF3F COPS5 KIAA0232 AMPH PPP1R11 TSPYL1 SNRPD2 MOAP1 YIPF4 BORCS7 PAQR4 POLR2E HSPA4L NONO MRPL36 NAPA RUSF1 POLR2C ARFGAP2 CDK5R2 SNAPIN CPE HERC1 SYNE2 HCN1 ATP5IF1 TIA1 PPP1R2 RANGAP1 EIF3G SCARB2 NBR1 TOMM22 SLC6A6 LSM3 DDX17 RBM23 TIMM17A TOB2 CCT4 MDH2 PKM AP1B1 NUDT21 MYL6 MLST8 TIMM8B CNPY2 PSMD14 FIS1 TXNL1 MACROH2A1 MFGE8 MAGEF1 ARGLU1 UNC13B SLC25A23 P4HTM PPP5C NR1D2 HTATSF1 CHCHD5 SCOC PFDN5 IP6K2 EIF1B SH3GLB1 YIPF3 MAP2K2 B3GAT3 HRAS SLC25A4 SCAMP1 USP9X ABHD17A LDOC1 KHDRBS1 PPP1CC EIF3H MRPL33 COQ4 TMEM132A ATP5PO FBXW11 POLR2K CIRBP STX16 RPS7 WIPI2 QRICH1 MLF2 RBBP7 TCEA2 PDAP1 EML2 HECTD1 POLD2 MKLN1 ARHGEF9 TPPP3 CIAO1 CUL3 COPA CGGBP1 SNRPN BEX5 HP1BP3 C1orf122 DMD SF3B5 CFAP36 VBP1 SYNCRIP MTCH2 SSR1 NBEA HNRNPDL RBM5 PIGS SRP14 PLCH2 UBE2G1 TMEM126B UBE2L3 ATN1 VMA22 MRPS26 MTIF3 NDUFS5 RTRAF RWDD1 SRSF1 YARS1 KCNB1 SNCB FAM3C LAMTOR4 SHARPIN GRSF1 FOXO3 IPO5 TUBGCP2 RNF10 MTCL1 UBE2M SMIM7 NEURL1 PDHB NDFIP1 PI4KB DYNLL2 VAPB UFD1 NR2F6 ZFAND6 HNRNPD EPS15 CAMK1D MT-ATP8 CNNM4 DYRK1A DYNLT3 WASF3 YWHAE TMEM106C SEC62 ANAPC15 LTAP1 SPTAN1 TXN2 MRPL34 TAF9 CRX NUCLEOLIN CEP170B RALY NDUFS6 CHMP5 RHOT2 UPF1 AKR1A1 TUB COX5A NDUFA5 SERINC1 VPS26B RABGEF1 DDC SLC39A6 ATAD1 AP2M1 TMED4 SH2B1 PSMA4 CREBL2 RPRD1A PAXX SEC22B PYCR2 CADM2 CASC3 PIK3R1 RBCK1 HMGN1 ETNK1 VPS13C CAMTA1 FBXL15 PSMD13 FXR1 MAP1LC3B LARS1 GPRASP1 CNGB1 ACTR2 TSPAN3 TMX4 PSMA7 NUDC CHCHD10 UBXN4 CAMLG FLOT2 MED29 OPTN GLRX3 PNMA8A JAGN1 TFRC SYCE1L TRAPPC6A AKT3 MRPL10 AIPL1 HNRNPC COPS6 CPSF6 CCT6A VPS39 DRG1 GANAB RAF1 DYNLRB1 RTCB RP1 ARL4D SDHAF2 CSKMT BCLAF1 SRP19 GOLGA2 IMPG1 SUCLA2 PAIP2 PSMD6 KPNB1 SLC16A1 STX3 DLD KIF5B CBX3 MRPL28 TMEM63B PSMC3 LCMT1 HSBP1 EZH1 CANX ATP6V1C1 TCEAL8 ATXN10 SPG7 LZTS3 ROMO1 FAM120A GNB5 AIP DNAJC5 HMGN2 COA3 JTB TMEM50B HSPH1 ICMT DDB1 ZBTB4 PDE6B EVL ATP6V0E2 PRELID1 ASH1L VTI1B H2AZ2 NEUROD1 MARCHF6 AGPAT3 KMT2A CACNA2D4 NCOA4 EXOC7 CHLSN YY1AP1 UBA1 KPNA4 TTC19 ARID1A BLCAP ROM1 ADRM1 IDH3A C15orf61 SCAND1 SOD1 PPIE ARF5 LONP1 MORF4L1 MRPL15 SUMO3 PGRMC1 TRA2B COX7C GAK KLHDC3 WNK1 TRIM36 MAP3K12 UQCRQ TNPO1 WDR6 TM2D3 RRAGA NFU1 RAB2A CREG1 ZRANB1 CHD4 PSMB6 MAK CAMKK1 AKAP8L GRB10 KIAA1191 AARS1 PSENEN EGLN1 SEC23A EPB41 COX11 NUMA1 REPIN1 PSMC4 PA2G4 ARHGEF12 ATP5MF FIBP IPO13 PRRC2B GPS1 LIN7B COPE GHITM ATXN7L3B CTBP1 OAZ2 TUBA4A EPB41L2 UBR3 POMGNT1 NDUFA12 SF1 TSG101 DCTN5 CLCN3 MCRIP1 STAG2 HNRNPA2B1 GOLGB1 MRPL22 MLLT11 MAP3K13 PRKACB ISCA1 SGTA PPFIA2 DDT DYNC1LI1 SELENOW NPEPPS TMEM245 NRDC G6PD MRPS18C SKA2 CPEB4 ADIPOR1 TM9SF3 ARFGAP1 MGST3 SAMD11 C2CD2 RNH1 MCTS1 PRDX1 GDPD5 POGK NAA20 MRPL43 EMC6 WDTC1 UQCRC1 TMEM167B YPEL3 ZNF428 FYTTD1 CPLX3 PDCD4 MBD6 KPNA1 PHF20 NAXE ATP5MJ RPAIN CKAP4 VPS51 PRMT2 NEDD8 TIMM10 PHB1 ATP5MC2 N4BP2L2 SPSB3 CYC1 RNASEK LGALSL NDUFV1 ZFR STK11 TMEM147 ATP6AP2 CALM2 STAT1 DEF8 GOLGA8A CDC34 TRAPPC1 GTPBP1 CCDC85B DDRGK1 UBE2V1 PET100 HAGH TIMM23 ANK3 TRIM37 ATP6V1E1 SNF8 C18orf32 PTOV1 NRBP1 PAM16 ARPP19 SPART CUEDC2 NHP2 RAB11B BOLA3 NRSN2 COMMD4 MRPL20 SNU13 CNIH1 CYB5R1 COXFA4 PTS ELAVL1 CAB39 ATP5MG IMMT TARDBP TMEM160 SUGP2 RUFY3 NDUFB7 NUDT16 SMIM19 ARPC5L FBXO11 APLP2 PSMA1 RANBP1 PRKDC CCT5 POLR2I WASL ALKBH7 ATP6AP1 BMI1 CHD9 SLC12A5 BTBD6 PFDN2 CWC15 SERBP1 SERP2 VPS4A NDUFA10 ARL3 UNC50 ARFIP2 MPP4 MRPL18 IGF1R BRWD1 STK25 KARS1 MRPL27 NAGK TJP2 UBAP1 EPRS1 TMEM208 EIF4G3 ZNF664 SETD3 MT3 COX7A1 PSIP1 CUL1 ANAPC13 TIMM13 USP2 NDUFAF4 MIF TSR3 GABARAPL2 POP7 ATP5MC1 RANBP2 MT-ND5 API5 PAPOLA MRPL54 SAFB TAF7 MAPK3 MRPS21 CCNDBP1 CISD2 MAF1 ERP29 PRKACA TCF25 MOK SNX1 UCKL1 SRSF10 TBCB EML1 GTF2I RBM42 IMP4 SELENOF NT5C2 AP2A2 TPD52L2 SON COBLL1 AIG1 NDUFB4 TMEM9B RSL24D1 SSNA1 RAD23B UBL5 SSBP1 ACOT13 CDC123 MRFAP1 EIF2B5 MXD4 ZFYVE27 PSMB7 RBBP4 MZT2A PSMD3 AAMP IRF3 RIC8A FAM91A1 SUPT5H WDR45 OCIAD2 KIF1B GNPTG IER3IP1 PRPF19 SYP TRIM44 LYPLA2 LSM2 TOMM70 RUVBL2 MTFR1L SELENOT MED4 IFI27L2 OS9 H3-3A ARL2 LAPTM4B SNRPE COMMD3 TMEM237 BAZ2A FMC1 ACTR10 SLC30A9 ATG9A ANKH MRPL21 KIF3A POGZ PLEKHB2 NUFIP2 RERE EIF4A2 NDUFS3 RNF146 COPS4 SKIC8 FTO RASSF2 RNF220 FBRSL1 RPA1 SET RXRB NME3 CETN2 C22orf39 TOMM5 MCUR1 PTRHD1 UBE2D2 NDUFB1 MRPL13 STMP1 CAPZB PIGH PPM1G UBE2A CCDC124 DAZAP1 RSRC2 PDE4DIP CISD1 RNF11 RBP3 MEAF6 MRPL41 COX14 PDCD6IP ELOC SRRM2 ANKRD10 SNAP91 BBS2 PRMT1 COX7A2L NDUFA2 NDUFC1 CENPX MARCHF9 AKAP11 UBE2G2 UQCRC2 MRPS11 LPCAT1 PDE6G ELOVL4 ATP6V0C HMOX2 PEA15 DGKE AURKAIP1 NDUFS1 PIN4 OSBP2 NSF CREBZF DRAP1 PLEKHB1 ZMYND19 RGS11 SORT1 PCMTD2 KGD4 IP6K1 METTL26 FAM168A SLC25A46 MYL6B FKBP4 MSL1 ERH UBE2K DDX1 ANKRD17 SLC25A29 PNMA1 COPB2 WBP1 TADA3 FAM32A SAT2 CKB NDUFS8 NDUFAF3 MRPL4 TMEM183A PSMA5 NPTN NAP1L4 C14orf119 LAMTOR5 PRRC2A BLTP1 UBE2E1 ABHD14A SRP68 SCAMP5 STOML2 VPS35 UROS STXBP1 NDUFB9 MRPL12 PSD GLRX5 FKBP3 IMPG2 MAB21L1 SMARCA2 SKP1 ZNF385A PFDN4 OXR1 PDHA1 ZNF580 TUFM ANKRD11 CSNK1G2 FNTA GAPDH TUBB4B LSM5 BLOC1S2 FAM50A TMEM14C CDK16 NOL3 PLEKHA3 PEX19 HABP4 WBP2 PITHD1 ESRRG CLTA IMP3 RBX1 LUC7L EIF3M BAD GRINA ESD PRKRA TSNAX COX6A1 ELOB AHSA1 GLS SYT1 EAPP PPA2 EPN1 COPZ1 SNRPD3 MRPL40 MRPL52 SNRNP200 GPSM1 NUBP2 PMVK GDE1 STXBP5 MEA1 CALCOCO1 TSR2 ATRX MPC2 ANAPC11 SMAD2 CACNA1F CHID1 STARD7 ARL6IP5 EMC7 AFF1 MRPS24 STK39 FKBP8 RBM25 NCKAP1 MKKS TUSC3 HGS RBM39 PSMB4 NTNG2 EMC2 LRRC47 SLC4A7 PTGES3 DUSP26 ABI2 MSRB2 CMC2 ARL2BP PDE6A LUC7L3 SF3B2 NCOA1 CHMP2A NDUFA9 PGP REEP2 SAG PYURF PINK1 WASHC1 STIP1 PPP2R2B ATP6V1B2 CCZ1 DHX9 ATP6V1A TMCC2 ABHD8 NUDT16L1 NDEL1 DCXR ANAPC16 YWHAZ PPP2CA RNF5 LMBRD1 COPS7A CCDC107 CLPTM1 ABCA7 PDCD5 STAT2 ST13 CTSA EMC4 NACA MRPS23 HOOK1 DAP3 COX5B LDHA PRPF31 ARIH2 PCNP RAB3A CEP15 USP7 ETFB RNPS1 SRSF5 FUNDC2 IDH3G VPS26A AP1M1 NUCKS1 POLR2B MAP1LC3A ANKRD12 CNOT7 SUPT16H DGUOK TTC1 PSMD7 PNN SDF4 EIF3K ANAPC5 HDAC5 CDC50A IQSEC1 PFKM ENO2 CHTOP EIF1AX RAP1GDS1 UFC1 CNOT1 DNAJC7 TSPAN5 MMADHC NT5C EIF4E SEZ6L2 DNAJC8 RBM4 UBQLN2 PIP5K1C OTX2 PLA2G4C ACYP1 RNF187 COA1 CSDE1 RDH12 HIPK1 TP53INP2 SMARCB1 CDHR1 GNG3 YTHDF2 RNF13 REEP6 SSRP1 SURF2 LMAN1 USP33 SUMO2 GORASP2 PRPF8 TBCA FAM219B SLC25A6 ARID1B VPS29 TCEA1 PCM1 HNRNPH2 ACSL6 HNRNPUL1 TNKS2 ECHDC2 DBNL SLC25A3 GAMT ATG4B SF3B1 RAD23A CACYBP BLVRA TOMM20 BIN1 SLC25A36 ZNF358 SUCLG1 DCTN2 FBXO32 PPP6R3 ADNP RAB1A DLGAP4 ATP6V1D NOP53 PRP4K AKIRIN1 JAM3 SUGT1 SF3B6 FBH1 SNTB2 EIF2S3 TFG DHX30 BCL2L1 HINT2 SNRPF PNISR CDIPT UQCC3 CUTA FXR2 KEAP1 NDUFA6 EIF6 TXNL4A SLC25A39 RPS15 PSMD8 TNIP1 ROGDI RB1CC1 HSP90AA1 HSPE1 HIKESHI BEX2 ABCG4 ATPAF1 FBXO3 TAX1BP1 PFKL MARK3 ANK2 CUX1 ACYP2 VAPA MRPS25 TIMMDC1 CHURC1 SEC16A EIF2AK1 TMEM165 NCOR2 TSPAN7 AP1S2 SMS MRPS18B NDUFA3 WBP11 PRDX2 BCAS2 ARFRP1 PIGT MYH10 SSB PFDN6 CCS YY1 RPN2 AHI1 PPIA ULK1 NECAP1 NDUFV3 APBB1 COX6B1 VEGFB ATP5F1D DCAF8 ARL1 CNRIP1 NDUFB11 TRAPPC2L MRFAP1L1 GOLGA4 SLC17A7 PTP4A3 CS CHCHD2 DMAC1 PSMC1 WDR82 SEC31A CFL2 FDPS TMEM259 RNF7 MTDH CNGA1 RAB4A RPP25 HSPA4 PURB MRPL2 MT-ND2 SERGEF SMDT1 EMC3 VCP ZNHIT1 RAB1B ORMDL1 GADD45GIP1 NDUFB2 NARS1 GPBP1 GRAMD1B DNAJB6 RAB18 PSMC6 DTD1 COPS2 SCAF11 OGA AZIN1 FAIM IFI27L1 PACSIN1 NTPCR LNPEP HCFC1R1 SPAG7 KDM3B DDX6 TOMM40 FBXL5 AFF4 ERI3 RPL6 GGNBP2 HSPD1 CHD2 CLASP1 AHCYL1 FBXO9 GPR137B DYNC1I2 GLYR1 TUBA1B SMIM14 ENSA MFN2 VPS25 NDUFA11 APOO ERG28 ATG12 XRCC5 WNK2 PFKP ATP5PD HIGD1A RBM10 RSRP1 SRRM1 PSMG2 FARSA NDUFB8 NRL COX8A SRSF11 VAMP2 COX4I1 PNRC2 PLCD3 POLDIP2 TRAPPC4 SCAP LSM1 SDHB POLE4 MMP24OS MRPS7 HAX1 UPF3A KIAA0319L COX6C BNIP2 NDUFAB1 SCYL1 PSMD12 GNAT1 HDAC2 IPO9 COA5 FASTK PIN1 ATP6V0A1 PSMB3 PRCD ATP1B2 NKTR STRAP SAFB2 TMX2 MBNL2 HIGD2A HDHD2 TMEM230 YIF1B KTN1 MRPS34 LSM4 SHTN1 HARS1 GNGT1 ARHGEF7 EIF4H HSBP1L1 STAU1 TIMM17B EDF1 JKAMP NBDY CCT2 SNRNP25 TSLIG1 COX7B RAD21 CLSTN1 SNCG ANP32A RAB5B PTPN13 BTF3L4 TMEM167A NUDT14 HNRNPR YPEL2 IFT22 TM2D1 PPP3CB OLA1 CYCS XRCC6 IMPDH1 COPRS CHCHD1 ACP1 PPP1R7 XPO1 HMGB2 DTX3 CYB5B VDAC2 ZDHHC2 UBTF EPM2AIP1 FAM168B DNAJC19 PABPC4 ATP5F1C USF2 ZNF32 SYNJ1 HNRNPUL2 GPAA1 RNF126 UBR5 SMIM26 NDUFA13 ATF4 ABTB1 BAG6 SLTM ALKBH5 TCP1 CCT8 OCIAD1 GGA2 MAX MANBAL GNAZ NAPB ACAP3 NDUFS4 BABAM1 PHB2 SEC61G DEFB119 CMAS DHPS DPY30 PSMB5 GABARAPL1 NDUFC2 HDAC6 SDR39U1 ERCC1 CCT3 PHF1 PCBP4 UBE2Q1 INTS11 SND1 RBMX TUBG1 ZMAT2 GTF2H5 BRD3OS PSMA3 HSPA13

Column: media-1.xlsx-RPE-gene
Caption: (Figure 3F). CSIDE then provides differential expression results split for each individual cell type (**SI File 1**)
Genes (1159): EZR SORT1 WBP11 BTF3L4 BMI1 PSMA5 CLIP4 ST3GAL5 ERI3 MVD ACOX1 SUPT6H UBE2D2 NACA HNRNPA0 COPA PSMD11 WBP2 WIPI2 RNF10 COPS7A CYCS VCP HMGCR C14orf119 ATG13 RGR PSMC6 COX4I1 TRMT112 ACAT1 SLC3A2 POLR2A TIMM17A RPS9 HSPH1 SELENOW EDF1 PTBP1 TOR1AIP2 UBE2G1 ZNF664 TPP1 ADNP TMBIM4 STIP1 CSPG5 DHX30 TXNRD1 SMIM19 RAB1B TCP1 TOMM5 FBH1 MRPL41 KRTCAP2 BLCAP ATP5F1A ANXA7 TMEM9 PNRC2 DCTN6 BSCL2 NDUFV2 TRAP1 HNRNPH2 KDM3B TIMM8B TMEM126B PSMC2 ARL8A RAB7A TRAPPC2L GTF3A HDLBP APEX1 IPO13 RAB5B MRPL28 HSD17B4 TMEM33 DTD1 UBE2H NDUFS6 HNRNPD PAQR4 NEU1 SAP30BP ALDOA WSB2 CERS4 EXOSC6 LARP1 CA14 PTPN13 COL8A1 CERS2 FOXO3 TMED2 GOLGA8A EIF4G2 ATXN10 EIF3E TOMM7 TMEM9B ITM2B PIGT ARF5 FADS2 NRBP1 PSMA2 GAK SSNA1 RUSC2 NDUFAF4 CHMP5 PMVK UBA1 RABGEF1 PPP4C SERPINH1 TM9SF3 CIB1 SENP6 PHF10 MRPS6 VAT1L COX6B1 TOB2 MDH2 SIGIRR H3-3B LTAP1 RNF11 VTI1B IMMP1L TOMM22 ATP5PB TIMM10 LMBRD1 PPIE DPY30 RAN AAMP TMED7 PSMA3 NPC2 ELAVL1 PPIA TMEM120A CSE1L HNRNPUL2 OSBPL1A MLF2 NISCH MORF4L1 CYB5R1 NHERF1 ECHDC2 DNAJB2 ETFA TMED10 FDFT1 RPP21 ISCU ABR ARL6IP1 MRPL18 TAF9 WDR33 TALDO1 TRAPPC5 COX16 DPM2 CD164 HERPUD1 EFR3B ELOVL5 PDPN RAB21 RETREG3 TRA2B DRG1 PTS RNF5 SLC39A6 OPCML NDUFS4 PCBP2 MRPL27 LRAT FAM120A TSPAN10 PSMD1 CHID1 NAP1L1 INSR STAU1 BEX3 OS9 ATOX1 BABAM1 USO1 MRPL55 NR4A1 UROD CYB5B ATP6V1G1 IMP3 CYP27A1 OSTM1 SLC4A5 RUVBL2 FKBP4 PSMB4 NICOL1 POLR2G SSR1 CTSA OCIAD1 MRPL13 COQ10B C18orf32 SCAND1 PIP4P2 HDDC2 SGSM3 AHCYL1 CALCOCO2 PSMD3 CLK1 DLGAP4 SPG21 PSMA4 SMPD1 NDUFA13 SEC61B CHRNA3 KIF22 PPP5C C9orf78 BUD23 SRM FLYWCH1 TMA7 MFAP3L ENSA FXR1 MRPL43 DPP7 MAN2C1 DAZAP1 HNRNPU POLDIP2 IFI27L1 SRSF6 CNIH1 MANBAL ACADVL TEX2 RBM5 SND1 CCDC47 SELENOH ATP5F1B AHCYL2 UFC1 ZRANB1 CRY2 ECH1 SRA1 BEST1 BCKDHA SELENOK AK6 PSMA6 SFRP5 CTSD MRPL2 EEF2 UBE2Q1 LMAN1 XBP1 TMEM219 UQCR11 MT-ND2 LRRC47 VAMP3 ANAPC13 CTSF SURF1 FH EMC3 COX8A PDK2 BRK1 STK25 SLC16A3 EIF6 SDC2 EIF4EBP2 PTGDS FXR2 RDH10 UBXN1 TRAPPC3 NELL2 SH2B1 DNAJB6 TMEM14A GSK3A ANP32E GCSH GSPT1 TRIR MT1F MRPS33 PHYH ACP1 SAE1 ANKRD11 TMEM98 UBAP2L ATMIN DYNLL2 SDC4 MT-ND3 COX20 REPIN1 CNOT1 PLAC9 NDUFA1 WFS1 TCEAL8 HNRNPA2B1 NFU1 TSG101 SF3B5 DGCR2 CHN1 G3BP2 TMEM183A RPN1 SPINT2 MARK3 EMC7 PIP4P1 CCT2 AZIN1 GNG11 NOTCH2 STRIP2 MCL1 CHLSN IDI1 MRPL10 TZMP1 PSMB2 STT3B MTCH1 ATP6V1E1 MALSU1 RBP1 TNPO2 POMGNT1 SQLE HSD17B14 POLR2E TSKU EPHX1 PPM1B HADHB UQCC5 KPNB1 SET NTPCR ZFYVE27 ATP6V0E1 UBC VPS28 LRP8 EMC10 RPN2 NDUFS3 NDUFAF8 MAP2K3 AKIRIN1 NUDT14 TMEM205 HACL2 UQCRQ CALU RCOR3 LAMTOR5 RPE65 ATP6V0D1 TMEM50B AP1B1 ATP5MF UPK3BL1 SUB1 VASN SOD1 CLPP ATP5MG ANAPC16 LAMTOR2 MTDH LAMTOR1 BDH2 NDUFS7 OGDHL LCMT1 BRD2 USP9X GPS1 JAGN1 SFRP1 MT-ATP6 PET100 RBM23 ABI1 COX6C NCOR2 TMEM63B STAT2 WFDC1 SLC39A7 PQBP1 FBXO7 ST13 GPX4 YME1L1 SURF4 MAGEH1 SLC25A11 DUT CHCHD10 SLC25A39 TTC19 RAB5A PI4KB ERCC1 EIF5 TMEM256 KEAP1 CYSTM1 SLC7A8 DEXI TNFRSF14 SERPINF1 ARMCX3 OXA1L GNS CIRBP IST1 AGAP3 DCAF11 ZNF358 SPTBN2 RNF114 SLC1A4 ARL4D TSC22D4 NOMO1 DMAC1 MSMO1 SAFB2 CTBP1 AMFR SLC16A14 NAXE PTPRN2 KCTD10 SEC31A ARF1 RNF13 JMJD8 CUL3 MRPS28 CCNL1 UBB TOB1 NDUFAF3 BMP4 PFDN6 CDC16 KHDRBS1 KCNJ13 CST3 ANKRD9 PCNA ATG12 HSPA8 UNC50 ST6GALNAC6 NDUFB7 NDUFS8 ZNF428 NDUFB5 PRDX3 KIF5B B4GALT1 MRPS18C IER3IP1 SLC25A4 PHB1 FASN VPS26B RHBDD2 PSMB7 SUPT4H1 RIC8A CNPY2 FDX1 RSRP1 MAPKAPK2 RABGGTB GEM UBL5 UPF1 MRPL12 ZNHIT1 YWHAE SAR1A TSPAN13 FAM234A RAD23B COPZ1 SCD GYG1 UBE2L3 MRPS21 ERH STRA6 CIZ1 ATP2A2 CHKB BANF1 RER1 IPO7 BHLHE40 OAT YTHDF2 EIF1AX PIGS ADH5 CCT4 GOLM2 HACD3 ZMYM2 RAB11B SSBP4 FLOT2 ENPP2 DNAJB9 POLR2F TFRC MAZ CTDNEP1 ADIPOR2 CETN2 STARD7 FMC1 LSM4 SLC16A1 TMEM259 UBE2D3 HNRNPK SREBF2 SHISA5 ARIH2 MRPL22 MLST8 ETNK1 DNAJA2 PCBP1 PARP6 COPB1 UQCRFS1 SLC7A5 G6PC3 PPP6C MAP7D1 COPG1 DHRS3 EIF4B EIF2AK1 DUSP1 SF3A1 CUTA TOMM20 PGD SLC39A12 TMEM59 CDKN1C BBLN FBXO11 SERF2 USF2 PRPF31 BSG RAB1A SHISA4 JKAMP PI4K2A COPB2 EIF3H APLP2 TXNL4A HADHA NGRN NDUFS5 CD2BP2 HES1 SLC4A2 PIP5K1C CNDP2 MRFAP1 ARIH1 OGFR ATP5PD C1QBP MT-CO1 EFEMP2 CSTB NIPSNAP2 GALNT11 MT-CO2 SDHB CCZ1 STMP1 GPR143 TFE3 SIRT2 PDZD11 MT-ND4 AHSA1 MTCH2 CANX RBMX CDKN1B PLA2G5 GPAA1 HNRNPDL RPA3 RHOBTB3 KARS1 GPSM1 TAX1BP1 HMGCS1 ERG28 EBP FBXO21 SSU72 CCS LDLR SF1 AP3S2 CPEB4 HSPB8 ARPC1A MT-ND1 RAF1 UBE2J2 OTUD5 SLC16A8 ACO2 NCBP2 EIF2B5 TSC22D3 DAZAP2 BEX2 PABPN1 APOO CDK2AP1 HNRNPH3 BAMBI TIAL1 SLC6A13 AP2M1 ITM2C NAA38 CCNL2 ANKH ZFR AK1 SMARCA2 MT1G SDF4 PUF60 SDHC TMEM222 TSPYL2 CDK16 SLC25A25 ECSIT SCYL1 ABCC5 HAX1 CRYAB NONO NDUFB11 SLC25A29 SLC25A33 IRF3 LSR ATP5ME MMADHC HSPA5 MAGED1 DNPH1 ARHGEF7 ANKRD17 CLTA HPCAL1 B3GAT3 SESN3 SNRPE HSPD1 EIF4A2 SEC11A TMEM14C ARID1A CAPNS1 PRNP CMPK1 EID1 ENY2 ATP1A1 UBE2E1 MRPL23 MBD3 SKP1 MYO1C ATRAID GAMT PBXIP1 RTRAF YIPF3 SCP2 SPAG9 VEGFB RANBP2 NSMCE1 CTBP2 GLYR1 SQSTM1 ETFB RPL4 TAF10 GBE1 H2AC25 STK24 HNRNPC ABCD3 PGRMC2 SEC61G GOT2 RPAIN SEC63 TMBIM6 NAA20 DGCR6L SGK1 SF3B1 SF3B6 CHCHD5 LGMN CSNK1E VPS39 FUBP1 NCSTN UQCRB YPEL5 TBCA CMC2 AKTIP PRRC2A NDUFA11 CS DNAJC10 NARF ALDH2 COPS9 UBXN6 LONP1 BRI3 XRCC6 ATP2C1 ERGIC3 PSENEN PDLIM5 SNRPF RLBP1 RAD23A SREBF1 PPP1R11 CTSK ECHS1 BUD31 LAMTOR3 SCAP NAP1L4 EIF3K LDHB FAAP20 GNPAT DNAJC4 SLC2A1 ERP29 TFPI2 MORF4L2 GOLM1 WDR13 EMD SNX5 ABHD2 ATP6V0E2 ATP6V1A GNG10 GSTP1 TMEM230 CNBP TMEM50A PAIP1 SLC22A8 SMIM14 GDF11 SDCBP TARDBP ATP5MC2 KCTD2 SEC16A SMIM26 IPO5 IPO9 GNPTG SEC14L2 MKNK2 SLC25A3 CREBL2 PDHB BAZ2A HNRNPA1 PSMA1 HEXA RBM4 MRPS11 SRSF2 MCRIP2 SEC23A TMEM160 PSMB1 LRRC8A STK11 BCL7B EIF4G1 HNRNPL SNRPD2 HSPA1B APH1A HMGN2 TKT TRPM3 TRIP6 ZBTB7A BECN1 MRPS15 NDUFA3 SERINC1 BCL2L1 MRPL21 ZBTB4 SLC25A23 LOC102724023 RNASE1 MPC1 VKORC1 UBE2Z SAT2 MED29 WDR6 OGDH FIS1 EMC4 CYP51A1 PTMA NLK SLC6A20 HSPE1 TESK1 CTNNAL1 ITPK1 SUCLG1 TM9SF2 AGPAT1 PRPF19 ATG3 FAM107A ROMO1 TPGS2 SUMO3 HSBP1 HSPA1A RNF146 MRPL20 RRH ZYX GANAB ATP5MJ TMCC2 MT-CO3 SLC39A14 ASB13 TIMM13 SYF2 VGLL4 PRPS1 YY1AP1 GPBP1 TMEM248 INPP5K ATPAF1 POLR2L GAA SC5D TMEM245 CAPRIN1 EMC2 DUSP6 ARFGAP2 BAG6 POGZ MAP2K1 P4HTM PSMB5 MRPL52 COA5 TSPYL1 SRSF9 TMEM132A MRPL57 LETMD1 PABPC4 NFE2L1 BCL6 PSMF1 FUNDC2 NDUFA10 COA3 GRHPR ATP6V0B EIF4H HSP90AA1 YY1 PRAF2 ANAPC11 ADIPOR1 STX8 QRICH1 NPLOC4 FDPS NDUFB1 MYL6B TCEAL9 NPM1 PTP4A2 SGTA LAMTOR4 ALKBH5 DAP RBM42 DCXR GSTK1 MIEN1 ILF2 RBX1 WAC SZRD1 COPE COPS8 MT1E AP1S2 YIF1B COX7C NOAZFP MMAB RXRB SLC38A10 DNAJC7 MTFR1L SNX17 ITGAV ACTR10 CHD4 AKR7A2 CITED4 PPP1R12B YAP1 AKIRIN2 PPDPF ZFAND3 HARS1 RPS17 ARF4 TRPM1 CHP1 CCPG1 TMEM208 HSPB1 INSIG1 TOLLIP CSDE1 TIMP3 CDO1 SPAG7 RAB3IP CNN2 PER1 BCAP31 IRF2BPL RAB6A SEM1 PRKAR1A NDUFB2 PITPNA SRP68 SIX3 CSNK1G2 CRK AKR1A1 SLC25A5 CXCL14 LRPAP1 GAP43 UBAP1 SNRPD3 HIGD2A OTX2 RNF181 UBE2M AKT2 MMP24OS ARHGAP1 TXNDC17 NR1D2 RTCB FRZB FADS1 SRSF5 FBXL5 USP33 MTFP1 PFKL TUFM TP53INP2 ACAT2 TUBA1C COPRS MARCHF6 MEA1 GALNT1 ZFAND5 PSAP DDIT3 PSMG2 METTL9 RDH11 ZBTB38 RBBP7 TMEM147 DHCR7 CHTOP SLC20A1 KRT18 PSMC1 GLUD1 TMEM184B CACYBP PTGES3 PRPF8 GGA2 CLIC6 TRIM28 XPO1 PDXDC1 APP LSM2 NDUFA7 PTOV1 COTL1 COMMD6 C6orf62 WDR82 CSNK2B KIAA1191 SRSF3 METRN SUPT5H DNAJB1 APLP1 MT-ND4L NDUFC2 GDI2 RDH5 MGAT1 ALKBH7 NSFL1C F3 MT-CYB GTPBP1 HSP90B1 BCAR1 PRDX1 ITGB8 GOLGA2 CLPTM1 PLXNB2 ADRM1 COMMD7 ELN ATP5PO CHMP2A PDIA3 TM2D1 CDK5RAP3 P4HB PPP2CA CD63 NME4 COX14 ARFIP2 SULF1 HSPA9 NME2 PTPMT1 YIF1A ATF4 ELOB GABARAP PPP4R3B MAPK1IP1L PPA2 ZNF706 RGS2 KDELR1 EIF2A EIF3F HIBADH LGALS3BP GTF2F1 LUC7L2 PARM1 CCT6A NDUFA6 PRKCSH TYRP1 GGNBP2

Column: media-1.xlsx-Schwann-gene
Caption: (Figure 3F). CSIDE then provides differential expression results split for each individual cell type (**SI File 1**)
Genes (1100): SGTA KPNB1 TMEM50B COMT SNRPB NELFE NAPA MVP FLYWCH1 HNRNPC L1CAM MXRA8 SYNCRIP HEXB DDIT4 WDR83OS SYNM ATP13A3 THRA M6PR MRPL24 ARRDC2 CNP RTF2 RHOQ MED15 UBE2Q1 MDH2 DBI UBALD2 NEGR1 CD47 POLDIP2 RBM10 WDR1 GOLPH3 PFKFB3 TXN HSD17B4 LAPTM4A PRDX4 RSL24D1 KIF5B EMC7 CNPPD1 RIC8A GPR108 EGR1 HMGB1 ROMO1 NCOA4 MCRIP1 PSMA7 CSF1 RUVBL2 PGRMC1 SUN2 NONO CTNND1 COPS9 IST1 PITHD1 GIT1 WDR82 SLC25A28 RBX1 TRAPPC12 PHC1 RAB21 SENP6 NUTF2 TRAM1 TMBIM1 H2AZ1 CLPTM1 NUCLEOLIN HMGB2 DDX5 UBAP2L ILF2 PPP2CA MRPS18C SEC63 CHMP5 SH3BGRL PSMC4 RNF114 NLGN2 H1-10 COPA APH1A HNRNPH1 YWHAE ZNF428 TMEM176A MRPL20 ACOT13 HNRNPA0 CTNNA1 CENPX COL18A1 FAAP20 BTF3L4 HM13 ILK CYBRD1 ACYP1 GNA11 ARL2 HSPA12A EGLN2 EMP1 FEZ1 GRAMD1A RPP21 ZFR TPD52L2 HSPA5 NEDD8 H2AZ2 RXRB PSMD8 PTGES3 DPYSL2 PSMB1 AKAP8L TMOD2 SDHC SF3B3 UFC1 ISLR HNRNPH3 MRPL27 TMEM219 RBBP6 AKR1A1 FKBP5 DPP7 UBE2H EBNA1BP2 NUDT4 DHX15 CASC3 SELENOF BECN1 NUCB1 ZFP36L2 GNG10 TCEAL4 RER1 CSNK1A1 TMEM176B PLCD3 LAMP2 RAB1B SRSF5 TNKS2 TOMM5 EPS15 RNF7 PCNP SNX1 CEBPD LTBP4 PABPC1 WNK1 WDR33 CCDC47 KDELR2 SEC61G PSMF1 POLR2L C22orf39 XRCC5 NT5C ALDOA DAZAP1 LRP10 TARDBP TM9SF2 CSKMT TOB2 KRTCAP2 MBD2 CTNNAL1 GPX3 TNFRSF1A TAGLN2 PAXX COL16A1 SQSTM1 MRPL21 ZFAND5 AZIN1 AZI2 PSMD11 PSMC2 RING1 SIRT2 SRRM1 TMX2 RBBP7 IMP3 NOLC1 CCT4 CNPY2 ZFP36L1 GPS1 MRFAP1 PSMC1 ZFAND3 BRD4 PSMB2 NDUFV2 PRKRA UBE2S TUFM ARF1 PRDX1 IRF2BPL GNPTG EIF1 UBE2R2 CDC123 OS9 FAM177A1 FBXL3 BTBD6 VWA1 CTBP1 TRAPPC5 SREBF1 FAM234A CYB5B BABAM1 SNCA CMC2 SMARCA5 STAU1 GGNBP2 AK1 BTF3 ANXA7 RBM8A TRAPPC2L DAG1 ARPP19 CTTN ATP6AP2 SNX5 NBR1 DCXR SESN3 CDV3 NCAM1 JTB RDX YY1 PHC2 CD63 PPIE CBX7 SSBP3 SF3B2 ANXA2 ARHGEF12 MT-ND2 TOMM22 MAPK1IP1L ZFP36 TNIP1 C19orf53 CITED2 ARHGAP23 TM2D3 HNRNPUL1 SRSF7 SYPL1 EAPP DGCR6L PDCD6 C1QL1 LAMTOR4 HNRNPF SRM MAPK8IP1 PDCD6IP PAIP1 EIF2A NECTIN2 GNPAT CAMLG SF3B1 CHMP3 HNRNPA2B1 HNRNPK CHLSN PLAT COMMD6 IFI16 EIF4A3 CERS2 CSNK1E RTL8A PTS MAPK1 BCL7B GABARAP PSMA3 NAP1L1 HNRNPU VPS4A SRSF4 CDKN1A CDC42SE1 NUCKS1 BUD31 PYCR2 UBE2L3 SBDS RHOC AKIRIN1 PTEN PRNP YWHAZ ARHGDIA INTS10 FXYD1 RAD23A SOX10 PTBP1 EMC4 AKIRIN2 DYNC1I2 PSMC6 IFI6 OCIAD1 METTL26 PSMD6 RAB5A MRPS18B RAB10 ZBTB4 DRAP1 DEGS1 TMEM183A SRA1 CDKN1C SNRPA1 GLS HDAC5 TFRC TMBIM4 JUNB PTPRA LAMP1 POLD4 TKT EIF3G S100B MRPL33 PPP2CB PSMB6 ITGB1BP1 CNN3 MLF2 BCL7C TIMP2 SORBS2 NR4A1 PCNA ANXA5 STX16 MRPL52 UBC FAM3C ACTB POLR2A FBXO3 MRPS24 ZBTB7A ANKRD40 SARNP RGS11 CBR1 PFDN1 COMMD3 DLGAP4 UBXN1 MTCH1 G3BP1 LRRC47 SRP68 RAB1A C1QBP SAFB YY1AP1 TOMM20 WBP11 SLC25A5 JUN AUP1 IER2 MIDN VCL COTL1 CRYAB GBE1 SLC38A2 EIF1AX ESYT2 ESD RBMX TOLLIP BORCS7 EWSR1 EIF2S2 SERINC1 UBB AHCYL1 ABCA8 SMPD4 B2M PGRMC2 USP47 FLOT1 PI4KB LEPROT ABHD12 MARCKS POLR2C LUC7L2 SDF4 TSPYL1 TIMMDC1 NNMT PSMA6 TMEM120A ECH1 GOLGA7 LY6E TMSB10 PTTG1IP CHTOP AP1S2 OAT SLC39A6 CCT8 LSM3 PSMB3 GSK3A SAP18 HSPA13 C14orf119 BAP1 H3-3B LTAP1 RNF130 EIF3M G3BP2 CSNK1D SRSF9 RAB11B IER3 RSRC2 MT1E CD99 TRA2B VGLL4 UNC50 HSPA8 MAGOH LMNA STX5 HSP90AA1 BCAS2 MOB2 BCLAF1 MAN2C1 ISCU TMEM248 ACTG1 SMIM7 PHF20 ARFRP1 SOD1 PIN4 FKBP8 BUD23 ACTR10 UBE2N DCTN6 ENSA PEF1 TRIM28 NARF AHR POLR2F MRPL51 PIK3R1 CCNDBP1 BAZ2A XBP1 SSBP1 WAC ANAPC5 UBE2D3 AKT1 RPSA FNTA VPS26A MPC1 DNAJB1 PFDN4 ARFGAP2 PHLDA3 UBE2E1 CDK2AP1 SAFB2 ARL6IP4 PEPD UBE2A TIMM10 NDUFAF3 SAP30BP ENOPH1 RBM17 DHX9 POGZ CHURC1 ACADVL CDK5RAP3 MED29 STUB1 TMEM245 PMM1 MAPK3 LGALS1 MKLN1 LTBP3 TRMT112 PLEC SCYL1 TMEM50A ANXA11 PIP4P2 DNPH1 CD81 SF1 DYNLRB1 TBCB PRPF31 LRRC8A GSTM3 EIF6 NOSIP ETF1 HNRNPD WTAP FOXO3 SIVA1 SMIM19 C11orf58 CCDC124 TXNDC15 HLA-B REPIN1 NEU1 HSPA1B EIF4G2 AMD1 PRPF6 AK3 SRSF11 UBQLN2 GADD45GIP1 STMN1 BANF1 IFT57 COMMD4 MKNK2 ATP6V0E1 SERBP1 GIPC1 EIF4A1 C6orf62 FURIN TAF7 SCP2 SAT1 TOB1 CCND3 SUMO3 HNRNPR CYC1 FAM32A TAPBP FLII SAMHD1 S100A6 TUBA1A PKIG IRF3 SERPINA3 EIF3D TRPC4AP RPS5 UBA1 ATG4B AMFR MCL1 SORBS3 ATN1 SRP72 CAPN2 FYTTD1 PNRC2 PDCD5 MSL1 SPG7 RGCC VAMP3 IP6K1 EID1 SSR1 CALM2 RBM3 ANGPTL7 YIPF4 GPM6B HNRNPH2 TMEM165 LGALS3 C9orf78 GSPT1 TIAL1 PEX19 RAF1 DNAJB9 CHD2 QKI TSPYL2 CFL1 LMAN2 SERPINB6 SKP1 CLDND1 RNF13 SF3A1 CTSF BLOC1S2 ALKBH5 PCDH9 CGGBP1 S100A10 ATG13 SIGIRR RHOA SLC25A3 DNM2 MARCHF6 RPL22L1 UFM1 SNF8 TMX4 MLLT1 MORF4L2 MMADHC WASL LASP1 SDC4 ARCN1 KGD4 DAZAP2 DUSP1 FYN MYDGF EEF2 LMO4 WIPI2 RPN2 OGFRL1 TFG PHB1 DCAF11 ARIH2 DNAJC19 TUBB4B IMPDH2 MT3 ELAVL1 TM2D1 STX12 NRXN3 IPO5 AHSA1 CHKB ARL2BP MMP24OS QSOX1 ECE1 VMA22 GRHPR CAPNS1 PPM1K LSM2 FNDC3A RSRP1 CD59 PCBP1 CTDSP1 AGPAT1 SON S100A13 IP6K2 FOS TSC22D3 EIF3I SUB1 AHNAK SSR3 CHP1 INPP5A MAGED2 CCDC12 AIP HSPA1A MRPL4 ZMYND11 YTHDC1 TRIR NUFIP2 SUGT1 DNAJA1 SELENOP GSTK1 TIMM13 CHMP4B HDAC2 POLR1D RAC1 PIGT TCP1 LMAN1 EIF2S3 USP9X SET WDR45 PUF60 FMC1 RELA PLS3 GADD45B LMBRD1 PPIA TMED9 SNRNP70 CCT2 AAMP TMEM9 KIDINS220 BMI1 MOCS2 RNF126 SLC44A2 TMED2 WSB2 FBH1 STK11 APBB1 CD9 RNPS1 TMEM259 SPCS2 TP53INP2 ADRM1 MANBAL SAT2 RNF146 RALY FAM20C SLC22A17 HNRNPA1 KDM3B HGS USF2 UBAP1 FUNDC2 MEAF6 RBM23 GNL1 GLG1 TFE3 CALU SERPINE2 CLTA NUMA1 SELENOM SELENOT GAA RPN1 H1-0 NDUFA13 CIRBP SH3GL1 PRAF2 ANAPC16 ABHD17A RPL7 SGCB ATG12 BRK1 MORF4L1 TALDO1 SCARB2 HDGF CAST SPAG9 MAP2K3 SDC2 STIP1 SFPQ COPS8 SDHB CRK TUBB3 DTD1 DNAJB6 SUPT4H1 PFDN2 RBPJ GPS2 POLR2E PPDPF HIPK3 LRRC41 INTS11 CTDSP2 SND1 STX8 TMEM9B BTG1 NR1H2 VCP CCNL2 MAP7D1 DPM3 CADM3 PSMA1 SCAF11 SRSF3 ABCF2 GNB2 PTK2 RNF10 COQ10B HSPA9 SGSM3 FAM168A SYBU EIF4G1 SLU7 RTRAF SURF4 FSTL3 RAB6A DDX3X LUC7L DDX39B TOP1 SNX17 PSMC3 CNBP ENY2 WARS1 SNX3 PSMD3 TRAPPC3 CD74 MRPS6 PITRM1 IFITM3 RAP1A PRMT2 HABP4 PNPLA2 YIF1A SEC11A PHB2 ADI1 USP7 KLF9 LGALS3BP RPS27L GLUD1 CHD4 ZSCAN18 PYURF PPP4C RPA1 SUMO2 LAMTOR1 VIM SRRM2 COPS2 SHISA4 GDI2 CNOT1 SRPRA RBM25 SLC25A25 COPE UBR5 CCT7 NUPR1 BPNT2 RNH1 SLC25A33 ANXA1 FLOT2 RHOB HNRNPDL BAG6 TMT1A PTMA ERI3 NDUFC2 SLC38A10 TSG101 ADD3 MARK3 EIF1B MAN2A2 CPNE1 BCKDHA NCOR1 TRIM8 PSMD13 ATP1A1 PSAP LRPAP1 STX7 EIF4A2 NUBP2 MRPL38 MARCHF2 ANKRD10 STK25 FXR1 EIF3F SGK1 UBE2J2 TMEM222 TMEM109 VAT1 SORT1 UBE2B FDX1 SEC61B NDRG2 RASD1 NFIC UBE2D2 ITPK1 ID1 HADHB SSBP4 SRI ERGIC3 SEC31A KLHDC3 LRRC75A FASTK AXL DAP KEAP1 EEF1D DYRK1A MRPL18 CLIC4 STOML2 KHDRBS1 MTDH SURF1 COL4A2 CTSA MRPL22 SS18 PHF1 STAT1 HSP90AB1 MAP1LC3B HNRNPL VAPA MRPL28 PUM1 NDEL1 SCCPDH SPARC PPT1 ELOC DYNLL1 GPC1 JAGN1 PHLDB1 RGS3 RAB34 P4HB ID3 RAD23B HNRNPAB HMGN2 ADARB1 TMED10 YAP1 TMBIM6 INPP5F PRRC2A MARCKSL1 RANBP1 WSB1 TMEM59 TAMALIN VKORC1 DUT IRF2BP2 MDK DAD1 RNF5 EMC3 MAF1 RARA VPS51 PSMB4 PKN1 COL6A1 PABPC4 CIC CSRP1 CEBPB MAP3K11 HNRNPM YIF1B NRDC EIF4H SOCS3 SRSF2 BOD1 TMED7 ZMAT2 CYP27A1 CAVIN1 CUL3 KIAA1191 PHLDA1 CDIPT ARPC1A LARP6 VPS28 JUND DNAJB2 BRD2 VEZF1 DPY30 TADA3 SPSB3 NFE2L2 PPP1R2 ACAT1 EIF5A ADNP PCBP2 KXD1 TNFRSF12A NCOR2 NUDT21 GPAA1 OGFR CTDNEP1 DDX6 FH ZNF358 CAP1 C12orf57 KRT10 NDRG1 AP1M1 WDR13 ATF4 FBXO11 IAH1 ZFAND6 CSNK2B EMD SDHD CSDE1 ARID1A RBM42 CHPT1 ANKRD11
